Gene lists read by software from the paper's tables and supplementary files (Rummagene). Names were converted to human gene symbols, whatever the organism studied; row order is not kept.

Genes (5): USP28, USP30, USP7, USP8, USP10
Column: v1.xml-Table_1-DUB

Paper: PMC9473745
